Paper: PMC9404847
Gene lists read by software from the paper's tables and supplementary files (Rummagene). Names were converted to human gene symbols, whatever the organism studied; row order is not kept.

Column: biomedicines-10-01824.nxml--Gene_Name
Caption: a template for qPCR in each well and amplified with the primers listed in **Table 1**  List of primers used for qRT-PCRGAPDHReverseBACEADAM10APPPS1PS2NiPen2Iba1CD68TNF-αIL-10CX3CL1GFAPMAO-BIRF8NEPIDETREM2
Genes (14): ADAM10, APP, BACE1, CD68, CX3CL1, GAPDH, GFAP, IDE, IL10, IRF8, MAOB, PSEN1, PSEN2, TREM2
